Paper: PMC7094484
Gene lists read by software from the paper's tables and supplementary files (Rummagene). Names were converted to human gene symbols, whatever the organism studied; row order is not kept.

Column: main.nxml--mRNA
Caption: system (BIO-RAD, US), using SYBR™ Premix Ex Taq™ Kit (Takara, Japan) with specific primers (**Table 1**)  Primer sequences used for real-time-PCR analysisIL-1βIL-6TNF-aIL-10CCL2SIRT1GAPDH
Genes (6): CCL2 GAPDH IL10 IL6 SIRT1 TNF
